Paper: PMC8528906
Gene lists read by software from the paper's tables and supplementary files (Rummagene). Names were converted to human gene symbols, whatever the organism studied; row order is not kept.

Column: 41598_2021_183_MOESM2_ESM.xlsx-TableS2_-_AgeHbA1c-adj_DEG-ENS_ID
Caption: GSEA gene sets (Hallmark, Reactome and Transcription Factor Targets) are presented in Supplementary Tables **S3 to S11**  Supplementary Tables
Genes (33): ACVR2A AKR1B15 BATF3 CCBE1 CCDC93 CDH19 EFR3B GPATCH3 GPR85 IFITM1 IFITM3 ISG15 LY6E MAP3K6 MT2A PCDHB1 PDZD11 PGBD4 SARS2 SH3YL1 SHISA5 SLC16A14 SLC18A2 SPATS2L SRGAP1 SYT14 TREX1 TRIM45 TRIM72 UGT2B11 USP18 ZDHHC12 ZNF462

Column: 41598_2021_183_MOESM2_ESM.xlsx-TableS2_-_AgeHbA1c-adj_DEG-Symbol
Caption: GSEA gene sets (Hallmark, Reactome and Transcription Factor Targets) are presented in Supplementary Tables **S3 to S11**  Supplementary Tables
Genes (35): ACVR2A AKR1B15 BATF3 CCBE1 CCDC93 CDH19 DHX16 EFR3B GPATCH3 GPR85 IFITM1 IFITM3 ISG15 LY6E MAP3K6 MDC1 MT2A PCDHB1 PDZD11 PGBD4 SARS2 SH3YL1 SHISA5 SLC16A14 SLC18A2 SPATS2L SRGAP1 SYT14 TREX1 TRIM45 TRIM72 UGT2B11 USP18 ZDHHC12 ZNF462
